Paper: PMC3465304
Gene lists read by software from the paper's tables and supplementary files (Rummagene). Names were converted to human gene symbols, whatever the organism studied; row order is not kept.

Column: pone.0047184.s003.xls-Sheet1-Unnamed_4
Caption: were downregulated (top ten: ASCL1, RET, SBCB, SLC4A10, PODXL, SLC6A14, FREM2, IGF1R, LXN, RN5S9; **Table S1**)  Differentially expressed mRNAs following increased expression of TFPIα in SK-BR-3 cells.(XLS)  Click here for additional data file
Genes (188): NFKBIA LGALS9B PXDC1 CASP4 BTN3A1 BACE2 IGF1R SGCG RND1 KIAA1217 PARP12 UBE2L6 PDGFD IRF9 IFI35 GBP3 SP100 GJA5 STAT1 BST2 GABRP UBA7 SERPINE1 OAS2 ASCL1 SHFL IRF1 CD274 IFI6 APOL6 LGALS3BP TRIM14 SPSB1 PODXL PLSCR1 DNAJA4 MID1 RSAD2 PLAAT4 TDRD7 WWC2 SPATS2L VGLL1 DTX3L N4BP1 TAP2 RASGRP1 HEG1 DDX60 SLC41A2 CYP1B1 IFIT1 SEMA3D HERC6 APOL1 GMPR XAF1 PARP9 APOL2 HLA-B SCIN TRIM29 MX2 HELZ2 HLA-A DOCK11 IFIT5 SLC4A10 ISG15 MX1 CTSC TIMP2 ST6GAL1 B2M CDK12 TOR1B NAV1 IFIT3 LXN HFE IFITM2 EGFR GPNMB TPD52 GDI2 BTN3A2 PSMB9 ZNFX1 HLA-C OASL PARP8 NMI SAMD9L USP18 ABHD2 RNF213 UNC13D RIN2 HERC5 SWAP70 SLC6A14 ADAR HLA-E TRIM6-TRIM34 LAMP3 MACC1 RET MASTL CNP IFI27 PNPT1 OLR1 ELOVL7 WNT5A GLRX SAMHD1 ELMO1 PRR15 PKIB ATP1B1 TRIM21 VCL ACSL1 GBP1 HLA-G TRIM5 HLA-F MED1 OAS1 DHX58 AQP3 IFITM3 ITGB6 GALNT17 CCL5 STAT3 FERMT2 EIF2AK2 PML TNFAIP3 KRT80 PHF11 CMPK2 SLC15A1 TRIM22 TMEM62 TRANK1 SPNS2 IFI44 UGT2B15 PARP14 PCDH19 SLC15A3 IFIT2 OSBPL3 EPAS1 DDX60L IFIH1 STAT2 FAR2 IFI44L LGALS9C TAPBP MMP13 UNC93B1 PSMB8 ERAP1 BAK1 CLIP4 LGALS9 MUC15 OPTN LAP3 CAPN2 NT5E SAMD9 IFITM1 STARD4 RIGI FREM2 TNFSF10 NTN4 TGFB2 MYD88 OAS3 TRIM38 SP110 TAP1

Column: pone.0047184.s004.xls-Sheet1-Unnamed_4
Caption: NCAM2, PGR, C6orf141, SGCG, RET were up- or downregulated, respectively, compared to control cells (**Table S2**)  Differentially expressed mRNAs following increased expression of TFPIβ in SK-BR-3 cells.(XLS)  Click here for additional data file
Genes (677): FXYD5 AFMID SLC18B1 MIOS EDN1 TMBIM1 IL12A AMOTL1 PCDH11X ACAA1 INPP5J PADI2 GRAMD2A CLIP4 SPINT1 SERPINA1 SYCP2 SMYD2 EPHA4 H4C14 POGLUT2 DLAT STAT3 CALB1 HIBADH NAV1 TTC33 CPE MBOAT2 ADAMTS19 VAV1 ARHGDIB MIEN1 GRB7 PSMD3 DAPP1 CHKA ANKRD50 PLXDC2 BRIP1 CAST MTRR FNBP1L INPP4B CYRIA KCNMA1 VGLL1 FAM3C ECHDC1 MTAP CENPF FERMT2 KLHDC10 PCDH10 ZNF486 TEX14 CHN2 RIN2 CUL4A OLFM1 ELOVL2 ADGRA3 ZMIZ1 DPY19L1 RND3 PRR11 C1orf21 MUC16 GABRA3 PPM1E EIF3E ATP1B1 TSPAN1 PLEKHF1 ADAM19 SERHL2 SH3BP4 HEBP1 SEMA7A ANKRD13A GLRX CHD6 CDC42EP3 AMPD1 CPVL PTPN21 ADCY1 PMEPA1 COX6C MYO18A GJA5 ABLIM1 MKS1 CNKSR3 OR2A7 LURAP1L PXDN POF1B DSC2 FAR2 CAMK2D OSGIN2 GPC4 MPC1 CAPN13 IL1R1 SGCE TLCD4 MTMR2 GSTM4 UQCC1 THSD4 TUBGCP3 MKLN1 MICAL2 CYTH3 PITPNM1 TEKT4 PPT1 ADORA2A C1GALT1 PSMB8 PDE4D MSANTD4 MTBP NCAM2 ELOC MID1 P4HA1 KCNK1 DDT TMTC1 BCAM SASS6 FBLN1 SWAP70 SCUBE2 HSPB8 PGM1 KLHL11 MUC15 GALM NVL PRNP DHCR24 MID2 HDGFL3 VCL TFCP2 CAPN2 PRRG4 GSDMB CSAG2 FAM234B PXDC1 SH3GLB1 WIPF1 MYD88 B4GALT5 DNAJA4 KLF8 CACNA1D GASK1B GALNT12 EVL USP53 SEC24D ERBB2 ADAMTS9 CISD1 STARD3 GOLM1 ZNF717 TMX2 BCAS1 S100A14 SLC9A8 LACTB2 SIAH2 VWDE RDH10 NDST1 PCDHB16 TMEM184B BCAS2 RRBP1 NRAS PSMD6 CPEB4 CTNS DNAJC3 RNF43 TMEM64 SMYD3 VEGFB GM2A PTPN14 TRPV6 ZHX1 GUK1 CNN3 CLU TRIM29 NDRG3 FUT9 LIMA1 EPHA7 EZR NNT PPP2R5A HMGB3 DOCK4 ZNF704 MFAP3L KRT81 TRAF5 SLC6A15 SPNS2 GPNMB TBX4 EXPH5 SLC8B1 TPD52 NPY1R MAGEA3 RASSF8 CCN1 UGT2B15 WIPF2 LGR4 PGM5 RHOV EML5 VTCN1 SLC4A10 MAPT NOD1 TRIM3 DEGS1 ORMDL3 TMX4 INTS2 NRCAM MOB3B CSRP1 SLC4A11 ALDH1A3 CORO2A ELMO1 CX3CL1 C12orf75 ALDH2 TDRD1 TMLHE SGMS2 HIPK2 UNC13D DTNA GRK3 RETREG1 BACE2 GPER1 EPHX1 RPS6KA5 SMARCA2 ST6GAL1 KRT4 FLRT3 MYORG SYBU TRIL SASH1 SAT2 GALNT10 WDR55 RTKN2 TINAGL1 UGT2B7 TMC6 DENND2B NT5E TMC7 TIMP2 SH2D4A OSR2 STAP2 PDGFD LCP1 DOCK3 PIGU PYGL SGCG TES CDS2 PKIB EHF PRMT6 OR2A4 ZNF552 POLR1F TMEM139 TACC2 USP18 PSAT1 OXCT1 EDEM2 CDK12 ZNF426 PRCP MAN1A1 ARHGEF2 SLC6A14 RASA3 INTS8 OLR1 EEIG2 SLC9D1 KRT7 WNT5A MKKS DUSP4 PLS3 SLC15A1 ARHGEF38 BAMBI BDH1 SLC19A2 CASC3 NAT1 RET SLC16A2 GDPD3 PDZD2 CD151 LDOC1 GPR180 PDE5A MSL1 ST3GAL4 PIGK DACH1 FKBP10 ALDOC GCNT2 GAB1 GCC1 TMEM65 ASPH GDI2 BLTP3B ARMCX6 FAM135A TRIM68 DOCK9 ESR1 TMEM109 DIAPH3 LIMK2 ARMCX3 TMEM62 ST7 SBF2 TEAD2 MACC1 DOK5 CPD C8orf76 TPMT PAK1IP1 LONRF2 RBMS2 LIPH SYT15 SIDT2 DIO1 TRAM1 BAIAP2L1 SLFN11 PXK PFN2 MAP4K4 WWC2 CYP1B1 IFI30 PHKB CDR2L ANXA6 NRIP1 CANT1 STT3A KIF16B NCEH1 OXSR1 STK39 DECR1 MISP PDE8B CARMIL1 NT5C3B DERL1 MICAL3 SCNN1A RALB TMC4 FUT8 C6orf141 BCL2 TEX30 SESN3 MED24 PTDSS1 PIK3R1 TP53INP2 CTSZ TBC1D31 CTPS2 TMPRSS2 ALCAM NTN4 CHORDC1 NDRG1 DLX3 THOC7 GATA3 SDC1 NECTIN4 PITPNC1 BIVM GK5 TYRO3 ABCC5 MRPS28 RERG BAK1 NSRP1 SIPA1L2 DDRGK1 DHRS2 LAMB1 AQP3 CRYAB ARHGAP29 PRPS2 SULT2B1 ZNHIT6 RNF144B ITGB6 CTSC EGF EGFR SACK1B RBM7 NCOA3 MYB EMP1 DCPH1 TAP2 PEA15 KITLG SERINC2 UBE2D1 PODXL MINDY2 S100A16 DOCK11 MROH6 TRERF1 FBXL20 PRKCD GOSR1 ZC2HC1A LMO7 RAP2C RNF145 ATP11C CCNK HIGD1A MRPL13 MORC4 PEX2 TACC1 PGAP3 ABCF1 MMP16 MED1 RNFT1 THRA SORL1 MPV17L ADGRG1 KRT80 TCP11L1 ZSWIM6 CPS1 NPR3 LGALS3BP ANO1 USP32 S100A4 ATRN DHX40 DKK1 SKA2 ACAT1 TMEM70 CD44 PGCKA1 NAXD OAT CHAMP1 PLCB4 SCIN CD82 NDUFB9 CBLN2 ZPR1 GPR160 SLC39A6 FRRS1 DPY19L4 SLITRK6 TRIM6-TRIM34 RALGAPB SOAT1 LPCAT3 SLC41A2 EVI5 PTPRG TERF1 TGFB3 CRYBG3 CNDP2 DCUN1D2 SOX2 SNUPN TMEM63C HSD17B12 P2RY6 RPS6KB1 SAT1 CAMK2N1 CCDC88C S100A9 DCLK1 CD47 PFKFB2 SMOC1 NEBL ZNF300 SPTSSB GPATCH4 RPL27A DENND2C KCNN4 KCNJ3 PSTPIP2 ANKRD13B OBI1 FKBP14 IRF6 ATP6V0A4 NLRP2 LIMCH1 RAB15 CAMK2G CALU CRLS1 PROM2 C2CD2 OSBPL3 RND1 FBXO30 KYNU EPAS1 SUSD2 ZNF343 NUFIP2 PLTP PRKAR2B MAP1LC3A DCLK2 MCUB PHYHIPL PON2 TIGD2 RPS6KA6 MYCBP2 CDH18 LXN RCAN1 SRXN1 TMEM63A RAVER2 IGFBP4 TUT4 JPH1 MED13L BET1L CDK6 FAT1 TAP1 NFIA GGCX TMEM123 ZNF320 SLC40A1 ACADM TAF2 PCCA DNTTIP2 UTRN SLC2A12 PARP8 ZYG11A SLAIN1 FBXO32 TC2N PLXNB2 PLPPR5 LAMC1 ATP8A1 S100A6 RAB20 TRIM2 PCDH19 TBX2 GLDC ELP2 CASP4 GALNT17 FGFR2 MYO7A UNC93B1 RBM24 NR2F2 PLCE1 PCDH11Y SEMA3E MGAT4A IGF1R SAMD12 KCNH7 CACNB1 ANO6 LDHB TINCR KLF7 KIAA1217 MCM8 HEG1 ACSL1 CRLF3 FREM2 SLC25A12 MIEF1 MYOF LRP1B RNF213 ASCL1 KIF13B RAPGEF5 SDK2 PGR LANCL1 ASRGL1 TMEM144 FAM114A1 ACSL5 TRIM38 CHST11 PDCD4 CHCHD1 CARS2 IFIH1 SPOP NTAQ1 FASTKD5
